Paper: PMC9773587
Gene lists read by software from the paper's tables and supplementary files (Rummagene). Names were converted to human gene symbols, whatever the organism studied; row order is not kept.

Column: 12964_2022_1006_MOESM3_ESM.xlsx-Table_S1-Unnamed_1
Caption: also has emerging roles in apoptosis, muscle differentiation [31], mitochondrial metabolism and mtDNA maintenance [**2**]  Additional file 2. Table S1. Results from Bio-ID screen. The table shows the results for proteins with log2 FC > 1 and p value < 0.05. Table S2. Results from MS-based proteomic analysis. Proteins with FC > 1.5 in either direction and p < 0.05 are highlighted by shading. Table S3. Results from MS-based phosphoproteomic analysis. Phosphosites with FC > 1.5 in either direction and p < 0.05 are highlighted by shading
Genes (59): RUNX1, FOXRED1, UBAC2, MAP2K3, NUP205, PDLIM4, TSEN34, PEF1, RBFOX2, NSFL1C, NACA, MFN2, MAP3K7, TFB2M, GRWD1, UBE2L6, TFAM, CAMSAP2, AUTS2, ABCF2, MSTO1, CSK, HIGD1A, GSR, SLC25A12, SERPINB8, MRPS11, RABL3, CNN3, MID1IP1, MT-ATP6, PYCR2, PPA2, SFXN1, IARS2, VIM, CLPX, LMF2, TIMM29, KIF22, TIPRL, PUM1, DIMT1, ACOT7, PTPN11, MAPRE2, HDAC10, MCMBP, NEK5, UBTF, IDH3B, WASF1, KIF2C, STOM, LYPLA2, TIGAR, MAGT1, DGKA, RAB32

Column: 12964_2022_1006_MOESM3_ESM.xlsx-Table_S3-Unnamed_2
Genes (2375): CASZ1, DNAJC21, ZNF608, TRA2B, GPATCH2, JPT1, ZNF704, ANKRD27, UNC5B, CHD7, ARHGEF12, GRK5, DCP2, NOS1AP, EP400, PARP1, EPB41L1, NFIA, KMT2B, INCENP, TRIM33, RALGPS2, ZC3H14, ZNRF2, CD2AP, SMARCAD1, CLU, MCMBP, SERPINA2, FAM117B, ZNF629, MAST4, WWC1, OCIAD1, BRD2, L3MBTL3, GTF3C2, WASHC2A, PRPF3, GLI3, CDC42BPA, FAM240C, RPAP3, AP2A1, MCC, LASP1, TOP2B, CWC22, LIN28B, UBR5, PGM1, PRAMEF14, TBC1D1, PBX2, FRMD6, CAVIN3, CCDC88A, VPS13D, PHRF1, EFR3B, UNC93B1, DMD, KMT2A, DDX50, PEAK1, DGCR8, DLG5, HIRIP3, DDX42, SKIC2, BRAF, NOLC1, RBM25, KPNA2, DLG1, H1-2, HDAC1, PCDH7, TRERF1, MEF2C, ADD1, TRIM2, PPP1R37, PRPF38A, CENPF, SNX1, TFG, POLE3, DNAJA2, MECP2, LLGL1, PPP1R35, HEATR3, UBXN7, CCDC86, HSPA12A, PSEN1, TMEM163, ABLIM3, TAGLN2, EEF2, ATP7B, OPHN1, PRKAR1A, TFPT, CKAP2, RBM6, SLC46A1, ING5, MCM3AP, PDLIM5, EVI5, NELFB, MAPT, TBX2, PTTG2, RAB11FIP5, NF1, IL1RAP, PPIP5K2, CAD, FOXJ3, HDGFL2, UTF1, ERC1, TDP1, CEP95, FLNA, SH3KBP1, FOXP2, SMAD5, BAHD1, H1-10, SEC62, PROSER2, BRPF3, DBN1, CRK, CAMSAP3, EFNB1, TTC1, ARID4A, SRGAP1, TOPBP1, RAPGEF6, ERBB2, SRSF8, NSUN2, EVL, ZBTB21, RBMS3, NUP153, CLNS1A, MED14, MTMR1, PI4KA, RUNDC1, SUZ12, CFL1, MISP, ISL2, CEBPZ, UNC45A, PWP2, GRAMD4, SF3A3, INTS13, FXR1, PLCB3, PDXDC1, YY1, ANKS1A, HNRNPH2, TRIM9, SPAST, BAZ1B, ANKRD11, DNAJC5, ACACA, REEP1, GPAT3, SCML2, BOP1, CELSR1, OTUD3, PKN2, BAZ2A, RNPS1, GTF2F1, RNF20, ARHGAP11A, DCUN1D5, PEBP1, PLEKHA7, UBR4, SRPRA, RAD54B, PHC3, PCM1, SSBP3, BOD1L1, NR2F6, FBXO42, CTTN, NUFIP1, HNRNPA0, COL17A1, CDK1, LUZP1, C1orf52, LCOR, LSM11, ZC3H11A, YRDC, SASH1, PRPF31, RRP36, RPRD2, OGFR, USP42, PHF6, SLC26A6, BORCS5, MPP2, DFFA, SACK1D, KIDINS220, DNMT1, HSP90AA1, ZC3H4, NCAPH2, CASP8AP2, EPHA2, RBM34, MAST2, DYNC1H1, NEDD1, CDK16, FXR2, DCDC2, LIN54, RANBP1, SRSF7, CRYBG1, EPS8L2, MTA1, AMOTL1, NIPBL, SETDB1, ABL1, MAP3K2, SRSF1, WDR13, STRIP1, NEURL4, PHAX, RFC1, PRR14L, EMD, RAPGEF1, SRF, PAM, DEK, PI4K2A, DENND5B, ATP2B4, ALG3, TFAP4, KAT5, GAPDH, SV2A, CHD1, PACSIN2, CCPG1, PLA2G4A, PRPF40A, EGLN1, CIT, RALY, GARRE1, SAP30, EIF1AD, NCBP3, RPS6KA3, ATR, GMIP, NDRG2, RSRC2, SRGAP2, HIC2, H1-4, PEX14, SRRT, GPHN, PRRT4, ETV6, NSMCE3, MTMR12, ZNF185, ITSN1, SLC25A16, TK1, VDAC2, ATN1, RANBP3, ZNF106, SART3, CSNK2B, EXOC1, AAGAB, CLK3, DYNC2H1, CCNT2, BCL7A, SRFBP1, TRAPPC14, LIMD1, SRSF5, C19orf47, SCNM1, WEE1, DPM1, COPS3, PFDN4, EPPK1, PAX3, VIM, SORT1, LMOD1, RSL1D1, ARHGEF16, ANKLE2, SIPA1L1, NAB2, RICTOR, MYO9B, ANKRD26, CLASP2, BAIAP2L1, ZFP91, ACTL6A, LIG1, TXNRD3, MCM3, HDLBP, KLC2, SLX4IP, PHF12, HLA-A, INTS3, PABIR2, RRAS2, MON1A, WDR70, MYEF2, EBAG9, TCP1, UBAP2L, AKT1S1, PLB1, NOB1, CCDC8, SPATA18, ZNF579, ADD3, KIAA0753, GPSM1, PTPN1, GIGYF1, WDR77, CAMSAP2, RALGAPB, BAD, MMACHC, BLTP3B, MLLT1, RCAN3, LRRC8A, FOXC2, IRF2BPL, DCAF15, SP1, TFEB, PGRMC2, TCOF1, ARID3A, LDLRAP1, PFN1, ABL2, TANC2, PITX1, KRI1, UTP18, MICAL1, PPP1R12C, EIF2A, AKAP13, MARK3, EIF3A, TSPYL2, CLGN, WASF2, ANP32A, ZBTB1, TUBA1C, AIFM1, RPS17, ADNP, TLN1, RBM18, NUP107, CDS2, PHF10, HAUS6, ANKRD66, RHBDF2, RAF1, KIF3A, ST13, ZHX1, NCAPG, PGM3, TTC7B, HYCC1, ZNF703, VPS50, NKX6-1, ATP6V0A2, CUL4B, SETD5, POM121, DYRK1B, ZNF609, TBC1D2B, RASAL2, TBC1D22B, MED19, DDHD1, AAAS, NRDC, CCNE2, PAFAH1B2, PHC2, CCNL2, CEP170, QSER1, SUB1, SYMPK, F11R, PANK1, ARFGAP1, C1orf35, NSL1, LRRC47, PHF21A, SDCCAG8, SYNJ1, PARD3, NBEA, USP8, TRAF7, FMN2, MAP3K7, GRAMD1A, KDM4A, TSHZ3, LRWD1, MTFR1L, PPP1R2, EPB41L2, POLQ, MIA3, MBD1, PA2G4, NAF1, STRAP, ZNF503, BICD2, ARHGEF2, NECTIN1, SART1, STAU1, UFD1, TGFB1I1, PDS5A, SH3PXD2A, ELOA2, PLEKHF1, DCAF8, FBRSL1, RBPJ, SIX1, PDZD8, KLC1, MINK1, RANBP9, STK26, PBK, SH3BP2, EIF5, NUFIP2, SNTB1, REEP3, UIMC1, NASP, TMOD3, SCAMP1, STAU2, ELAVL1, BRD7, PALM2AKAP2, TECPR1, UBE3A, CLK1, GORASP2, UBE2V1, ATXN1, U2AF2, KIF1C, CAMKK1, IRF2BP2, ARHGEF7, ANXA2, ZNF592, EHBP1, UPF3A, THUMPD1, CADPS2, JCAD, SMARCA2, ANAPC4, RNF214, PPP1R12A, FLI1, BCLAF3, BNIP2, NUDC, DLGAP5, STEAP3, DTNBP1, VAMP3, RPLP1, HDAC7, SCAF8, SLC20A2, IGF2BP2, IFT38, SUPT5H, LARP1B, RETREG3, RNF113A, FTSJ3, SLF2, PPP1R14A, PAXBP1, NCOR1, ARHGAP35, SP3, NELFA, MGA, GTF3C6, DNAH6, CDC42BPB, CHERP, PRP4K, WDR3, MCM4, PRKCQ, SETD1B, VPS26A, AHCTF1, AFF1, CSTF2, ATAT1, WDR20, HERC1, NSD1, IL10RB, COPB2, RNF220, DDX6, PPARGC1B, JMJD1C, MIIP, NFATC2IP, RB1, ADARB1, RBL2, MAPK1IP1L, FAM193A, TLE1, COBLL1, TBC1D10B, HMGCS1, SLC19A1, DGAT1, HMGA1, SLC16A10, PSD3, PWP1, PLEKHA3, GTSE1, SETX, MEPCE, KCTD12, KDM6A, RBM17, ZNF711, NKTR, MIDEAS, LPIN3, ITGB4, BRSK2, ERBIN, AGTPBP1, ATP7A, HSPD1, EIF4A3, HEATR6, SPICE1, CLSPN, EPS15L1, CCNL1, CERS4, KNOP1, S100A9, KRT18, PDLIM2, SIX5, SPTBN1, AXIN1, NBAS, KIAA1549, ITPKB, ARID1A, CAVIN2, PCF11, SLBP, OSBP, PTPRG, ZBTB7A, NUP133, ZNF521, MYO18A, ULK1, IRF2BP1, ZMYND8, PWWP2A, ATAD5, MIS18BP1, AKIRIN2, GPATCH2L, RASEF, MSANTD2, ASMTL, HNRNPA2B1, CEP131, KHNYN, UPF1, SLC25A46, TMEM230, RIC8B, CCDC43, ERCC6, ZDHHC18, POLR2A, NUP98, TOE1, PTGES3, TWIST1, BRD10, SNIP1, KIF23, CIRSR, CDCA7L, RBM33, C1orf174, EFHD2, ZNF830, RABEP1, ANLN, ABCC5, CASC3, SENP7, POC5, PRKD3, TRIP11, USP15, DHX57, DNPH1, SH3GL1, CTNNA1, PGAM1, ELOA, LIMA1, CNKSR1, CDKN3, DDX54, DMXL2, BSG, BUB1, OSER1, TOMM70, CTNNB1, ATXN1L, CENPA, RB1CC1, RPRD1A, RPL22L1, RCOR1, TTC33, INPP5F, SNUPN, ABRAXAS2, DHCR7, PPIG, ARRB1, FSAF1, TJP1, HSPA4, MKI67, CEP120, STK4, GJA1, NGDN, RRN3, AFF4, AKAP11, F2RL1, CLASP1, CHAF1B, MELK, SACK1H, MYH10, POLD3, SUV39H2, SMARCC1, FLYWCH2, CREBBP, KIF21A, ZNF326, LARP7, NDRG1, MARCKSL1, FKBP5, ICE2, SNAPC4, SLC38A2, TOR1AIP1, PPP1R9A, BRD3, ARID1B, SLC7A11, PAPOLA, RANBP10, MED26, ATXN2L, HNRNPD, PIEZO1, DLX2, RIF1, EP300, SAP130, NFIB, SAFB, DIAPH3, SNRNP70, RUNX1, CDS1, RPTOR, TOM1L1, BRWD1, KCTD15, DEPDC5, FAM53C, NAA30, ILRUN, PABPN1, KLF12, LATS1, LUC7L3, NKAP, CDY2A, MIB2, MAP3K20, NOP58, MACIR, CSNK1E, PLEKHF2, CMTR1, SNAPC5, UBL7, PHACTR4, SURF2, PUM1, SENP3, NUP188, SEC16A, VRK3, LCP1, SAMHD1, ETV3, TTF2, RAD51AP1, RRAGC, CLMN, SOS1, STUB1, VANGL1, FUBP3, DST, COPRS, TPX2, NKX2-4, HABP4, TERF2, MORC2, PKP4, PRKCH, KMT2D, SEPTIN5, PHF3, STRN, GSE1, EIF3J, CBX3, KATNA1, NBN, BCLAF1, TPPP, PRKDC, ZC3H18, MAK16, AREL1, PRDM2, NHSL3, PIAS1, RUNX1T1, LMNB1, NCOR2, RTN3, DAXX, RIOK3, POLR3E, C2CD2L, ALDOA, TRIM56, SEC61B, PPP4R3A, ARHGAP45, KAT8, TMCC1, ARHGAP17, MTX3, CCDC85C, MACF1, WIZ, ZNF444, NUMA1, BABAM1, FLII, PHIP, DNAJB6, RSRC1, TAOK3, AKAP1, E2F7, BCL7C, TRMT6, ARVCF, FGD1, CEP55, AKAP10, NKX2-1, SLC9A1, TIAM1, AKAP8L, CNP, PELP1, SCRIB, EPB41L3, RTTN, UBXN2B, PRPF6, UBA1, ITPRID2, NCK1, MCM2, FAM133B, FLCN, MCRS1, FAM135A, RBM26, LARP4, BACC1, SON, DSG2, HACD3, RABL6, GTPBP1, SSB, GOLGA4, FUBP1, RRP9, DCLK1, GYS1, KDM2A, ITCH, UTP3, EEF1D, DPH2, TBC1D4, USP4, PKM, MAP1A, ZSCAN18, PIK3C2A, ATRX, RANBP2, FCHO2, CPSF2, HMGXB4, HDAC6, TLE3, KLC4, BDP1, GTPBP4, CERT1, SET, ERCC4, ARHGEF18, NCOA3, URI1, INO80, UHRF1, TP53BP1, MAP2K2, NEDD4L, CHD9, OSTM1, TRIM25, CPD, LIMK1, WASF1, NMT2, HDGF, SP110, CCDC9, CALU, SCAF11, RRBP1, LIN37, RBM15B, MAGED2, SLC39A10, BLOC1S3, LYN, CCNY, MYBL2, AKAP12, C1orf226, LSR, LUC7L2, TFE3, ZC3H8, CTDSPL2, NDC1, BRCA1, ERCC5, TTLL12, GLCCI1, TNK1, NAP1L4, XPC, HTATSF1, PURB, TNRC6A, POLA1, PCNT, YEATS2, TOX4, NCOA5, NMD3, FOXP4, RGS12, MED1, FOXO3, UBE2Z, RNF139, RIN1, NEO1, TERF2IP, GAK, SP9, RHBDD1, CDC25B, DNAJC1, CGN, MLLT6, BPTF, SSBP4, TBC1D25, CERS6, DNAJC2, SNAP23, TBC1D16, DHX29, RRP8, USO1, LRRC41, RPRD1B, BCL6, PLEKHG5, PNN, DOCK7, TMEM87A, KANK1, PCBP1, AHNAK, IWS1, PHF8, TBC1D23, PARN, EIF3H, BCAS3, MAP2, VAMP4, USP9X, S100A7, RALBP1, MAF1, MACROH2A1, CHAMP1, TSC22D4, ERICH1, PPP2R5D, PPP1R9B, STK11IP, TBX3, RBM12B, ZNF148, PRKAR2A, PHLDB1, SPINDOC, GFPT1, EEF1AKMT1, RPS6, PRKAR1B, RPS3A, NSFL1C, PTPN2, NELFE, NOPCHAP1, ITPR3, EIF4B, SLC6A15, PTPN12, STK39, FUNDC1, ASAP2, STT3B, ATP2B1, CCDC97, CHD8, USP32, AUTS2, BCL2L13, PRCC, SGPP1, FAM219A, CTU2, MEAF6, NIFK, EIF2S2, CRTC2, HNRNPM, RPL18A, PAGR1, VPS13B, VIRMA, TJP2, OSBPL6, CCNYL1, ESPL1, SLC39A6, KIAA1143, CSNK1D, ZNF318, SDE2, ILF3, ZBTB10, BRPF1, ALS2, SLC4A1AP, NECTIN2, GAPVD1, SRCAP, BRD4, GPS1, SCAMP2, MED24, OSBPL9, SMC4, MIER3, SIRT1, OTUD7B, MAP3K21, MATR3, ACSS2, SBNO1, SLC41A1, PPAN, MPZL1, USP7, SLX4, STIM2, PTOV1, PAN2, ILKAP, PTMS, PPM1J, ELAVL2, SCFD1, MIEF1, ANK3, TFIP11, TLK2, PCIF1, ANKRD50, TRIP10, CDCA8, NOL8, TRIM28, LMO7, NOC2L, WWOX, SRRM1, PANK2, SYTL4, SMIM13, NUSAP1, NSRP1, SNTB2, RPS6KA1, PNISR, SCAMP3, CEP112, ARHGAP12, WASHC2C, ESF1, STX12, RNF4, ATF7IP, CDC42EP4, ATP2A2, FAM110A, RBBP6, RREB1, HAPSTR1, EIF3F, MTOR, CDK12, ARID2, PPHLN1, ACLY, ELF1, MACO1, WDR26, PPP1R15B, MPHOSPH8, TTF1, CDAN1, SRRM2, HMGA2, NOTCH4, SKP2, REEP4, STRBP, ZNF639, SP100, YTHDC1, MARVELD2, DDX41, ZRANB2, GPKOW, ZEB2, SACK1G, SRSF4, CCDC61, CLINT1, PRKCD, DENND4A, NOP2, HECA, BYSL, SMARCA5, MCRIP2, RFX1, MIA2, SSH2, DENND1A, PHACTR2, EYA1, SPEN, CDK7, ASAP1, CETN2, ATG9A, HSPB1, DDX47, FAM120A, GEMIN5, IGF2BP1, DDX10, DHX34, IVNS1ABP, UBN1, CNTNAP2, TRIO, PDAP1, SLC39A3, FIP1L1, SLAIN2, TAF6, PTPRU, SLC1A3, SURF6, MYO10, DPYSL2, ARFGEF1, PDS5B, ZC3HC1, PPP1R10, AVEN, CD2BP2, RRP15, ACBD5, RIPOR1, TMX1, GRB10, GBF1, RIPK2, DOCK11, C9orf40, HNRNPA1, CANX, RRP1B, SATB2, PRMT3, SNX25, TANC1, CXADR, AP1M1, EPS8, ARHGEF5, CBARP, MEF2A, DOP1B, DOT1L, PFKFB2, PPP6R3, SCAF4, SMARCA4, ZNF638, ZDHHC8, SF3B1, TAF1, PLXNA4, PNKP, ARID3B, HECTD1, TCF7L2, PLEKHG2, NUP50, CRTC1, PUS1, VAPB, PAXX, IGF2R, SGTB, MSH6, PPP1R14C, VCAN, CARHSP1, GIGYF2, C9orf78, DYNC1I2, POLR1F, SQSTM1, CAAP1, EIF3K, HMG20A, TPI1, THOC2, TMF1, EIF4ENIF1, DBNL, RANGAP1, UVSSA, PPID, MPHOSPH10, CDT1, PPFIA1, HELB, SUMO1, ADRM1, DENR, PROX1, CDCA3, HPS5, TP53BP2, ALKBH5, EAF1, DCBLD2, ZC3H13, NAV1, ACTR8, POLR1G, RTN4, ANKRD17, SDK2, G3BP1, NIBAN2, SETD1A, ACTMAP, SAMD11, MRTFA, DPYSL3, DYNC1LI2, SNX24, HSP90AB1, PRC1, BRF1, PHLDB2, GPBP1L1, PHKA2, KRR1, CSTF2T, EEF2K, CTTNBP2NL, WRAP53, CWC25, MAML1, NEK1, GLI4, CEP152, MAP1S, SYN3, DOCK4, GPN1, ABCC1, SRSF9, FANCE, NCKAP5L, RCC2, ARHGAP21, MICALL2, SLC16A2, CAP1, BRD1, SCML1, C2CD5, FAM169A, PARD3B, SLC1A5, WDHD1, TMEM181, ADAM9, FKBP4, MRE11, PRKD1, PXN, KANSL2, WNK1, MYH9, PLEKHA6, CLCC1, SUCO, PBRM1, PAK2, MAP1B, SLC4A4, CCDC88C, STRN4, GLCE, PRKD2, TACC3, PDE4D, TEX2, PPP1R11, PALM, MAP4, SPHK2, CDC23, YWHAE, TBC1D30, AKT1, CTPS2, APC, MEX3C, GATAD2A, GPRASP2, CCDC82, HIVEP2, NUCLEOLIN, PKN3, GKAP1, KSR1, RPS6KC1, REXO1, DDX24, ADAM17, MSL1, LBR, LYST, ASXL2, MED12, TSLIG2, CBFA2T2, SLCO4A1, OGA, COIL, EIF4EBP2, RBM4, CDC26, SKA3, BTN2A2, TARBP2, BLTP2, YAP1, CAST, MEF2D, TRIP12, LGALSL, MAP3K3, LMNA, JOSD1, ZNF687, SRSF12, YTHDC2, JMY, CD44, PML, CMYA5, ARHGAP1, FAM171A1, EPB41, WTAP, R3HDM1, HNRNPK, SSH3, MTMR9, SZRD1, HARS2, SRPK1, ABCA2, TRA2A, SIPA1L3, MUS81, CEP350, NCAPD3, SMIM1, XRCC4, BATF3, PKN1, SERINC1, ARHGAP32, HCFC1, KPNA3, PAG1, JADE2, GNL1, EYA4, CDK11A, USP39, EIF3B, TPD52L2, PDLIM4, SLC9A6, SLK, SUFU, SORBS3, PRRC2B, ARHGAP5, SACK1B, MXRA7, ARK2N, CRYBG3, CAMSAP1, C1orf21, DCP1A, EIF3G, FOXK2, RBM5, CC2D1A, DAP, GCFC2, WBP4, TRAFD1, NONO, REPIN1, HSP90B1, MAVS, BBX, SNCG, EIF4G1, ACIN1, PRRC2C, MICAL3, SERBP1, LYSMD2, ZNF530, BCL9L, PCBP2, EIF4EBP3, VCL, TMPO, JADE3, GMPS, ZNF740, EZH2, AKAP17A, ZNHIT3, ARAP3, MTMR2, FRA10AC1, EIF4EBP1, FRYL, SIPA1L2, SAC3D1, PACSIN3, CROCC, LRBA, PARVA, CTPS1, DOCK6, RETREG2, RBSN, PITPNC1, WAC, RTKN, BAIAP2, ADSL, PRKRA, INTS10, PAWR, NBEAL2, HSPA1B, TAF2, ATP11A, RLF, ARL6IP4, ZKSCAN1, AATF, DDX55, ARHGEF28, PTPN14, MARCHF7, ARFGEF2, MECOM, MARS1, TOPORS, SF3A1, MAP3K10, NUP155, SLC2A13, PKP2, RAP1GAP2, BMP2K, KIF4A, OSBPL3, CKAP5, FASTKD2, KHDRBS1, CRTC3, BRWD3, PSMC3, NOM1, TAOK1, MNX1, C11orf96, BMS1, YTHDF2, WRNIP1, CCAR2, ESYT2, THAP12, DHX16, EEF1B2, JUND, HNRNPC, UBE2J1, DCAF6, RIC8A, HEXIM1, NOP56, RCC1, LTA4H, TXLNA, SDK1, NUP205, SLTM, GPRC5A, CENPU, DDX20, MAPK14, RAD9A, NPM3, APPL1, KAT7, SRSF3, NDEL1, PSEN2, CGNL1, CDK18, TCF20, ATAD2B, SGTA, HIVEP1, ASF1A, ANKRD13D, LARP6, OTUD4, XRN2, RING1, JUN, SLC30A1, TRMT1, GRIP1, TP53I11, LEMD3, PRR12, B4GALT1, CAMTA2, ENTR1, LAMTOR1, RPS6KB1, SMN1, SLC38A1, ECHDC3, ANK2, CLIP1, EDC3, SENP6, NUP214, ZNF217, ZNF276, MARK2, PLEKHG3, PHF14, SMC3, YJU2, USP47, SNU13, XPO6, CUX1, ATG16L1, CBLB, GRIPAP1, CHAF1A, CEP170B, HSF1, NMT1, TOMM22, CDC45, STRN3, SLC9C2, EPRS1, EPS15, GPATCH8, RCOR3, BCL7B, INTS1, NHSL1, AAK1, TNRC18, CAV2, CDC25C, FBXL20, RC3H1, SRSF10, SPTAN1, GPATCH1, PTPRK, CLK4, TICRR, SPECC1L, GTF3C1, RERE, ZZEF1, FUNDC2, OFD1, MAPK4, JPH1, BIN1, FOXK1, CERS5, ZRANB1, TNIK, OSBPL11, ZDHHC5, KMT2C, OCLN, FYN, TAF12, POGZ, ZMYM2, KHSRP, METTL3, PAICS, KLF16, ZMYM3, SMG6, CNOT12, KDM3B, PGK1, VPS8, CARMIL1, RMDN3, CHD3, TMX4, MGRN1, SMCR8, NDRG3, AHI1, VPS51, CFL2, EI24, YBX1, RFTN2, RAB8A, BZW2, SEC22B, FAM174C, SRSF2, HMGN1, NFRKB, SHTN1, HEXIM2, ZC3H15, SRSF11, MOCOS, ERCC6L, HTT, FBXW9, PFKFB3, ZNF462, NADK, UTP14C, HNRNPUL1, ATG2B, CASKIN2, OTUD5, HOXD11, TBC1D9B, CBY1, KIF1A, STXBP5, PCYT1A, MYCBP2, NRCAM, DVL3, CCP110, CLN3, POLA2, NCBP1, ZNF358, KHDC4, CLUH, CCDC25, SRC, OSTF1, FANCD2, CDK13, SEPTIN2, CTR9, GTF3C3, LRCH1, RLIM, NUP210, AGFG1, USP48, IFT81, FNBP1, MTRES1, POM121C, PDCD5, RELCH, TASOR2, NEFL, ARAP1, GIT2, NAA10, HNRNPU, TUBA1B, MOV10, USP6NL, SPECC1, FMNL2, BRAT1, DOCK5, EIF3C, ARPP19, DENND4C, KLF3, WDR44, RIOK2, CIZ1, ABCF1, PLEC, SOWAHC, FBRS, ARHGEF10, MLXIP, CPSF6, PRKAA1, RNF185, CHTF18, PPP1R3D, PSIP1, NRBP1, STAG2, CHLSN, WDR43, BAZ1A, PTDSS2, AFAP1, PSMD1, SUPT6H, PCDH1, MDN1, JUNB, NSMCE4A, CXCL16, KIZ, TRPS1, MTCL1, TAF3, ARHGEF11, DVL1, KDM2B, EGFR, RAI1, PDPK1, PATL1, ATP11C, DKC1, MAP3K4, RBMX, PEA15, STAMBPL1, RBM20, RPS6KA4, TOP1, MRGBP, NFX1, BRD8, PGRMC1, CNNM4, PPFIBP1, CGGBP1, SLC29A1, FOXC1, CASP7, TFDP1, NCK2, ZNF768, ICE1, PUM2, FAM161A, AP3B1, ZNF653, BAG6, TMEM51, PIMREG, GSK3A, RPS27, MIOS, CEP68, ZNF532, VGLL4, STMN1, PALLD, FAF1, WDCP, GPALPP1, PPP1R7, BAG3, OSBPL5, CAMK2D, DBF4, YBX3, USP24, FNBP1L, TGOLN2, XPR1, BAP1, PGM2L1, ABI1, PI4KB, TCEAL3, POU2F1, UBE4B, MIER1, H3-5, ZNF594, PTPN13, REEP2, DVL2, TPR, PABIR1, TBKBP1, LPIN2, MLF2, RALGAPA2, ZFAND5, DSN1, GINS2, MAP7D1, FAM177A1, BUB1B, MDC1, TBC1D5, RAVER1, NDE1, ZNF395, FAM219B, TIMELESS, ATF2, BCOR, ZC3HAV1, THUMPD3, ABLIM1, CDC5L, COPA, TRIM32, DNAJC6, ACAP3, STX7, NUCKS1, UTP14A, AFDN, HDAC2, SIK3, ESS2, FBXO38, IRS4, KCTD1, TP53, CEP43, UNK, UTP20, RAB11FIP1, WRN, WAPL, KLHDC4, NACA, MAX, DNMT3A, TBC1D22A, NFIX, APBB2, MED13, VPS13C, DNM1L, SMARCA1, MED9, L3MBTL2, MEX3D, TAF7, CABIN1, SUPT20H, AMPD2, KAT6A, TBC1D15, DDX51, CLASRP, STARD3NL, ABCC4, SEPTIN9, FOSL2, CIC, LSM14A, RFX7, ZNF652, EMSY, SETD2, UBE2O, CCDC6, BCL11A, ENSA, FNBP4, DTD1, CAMKK2, RAD23B, UNG, TAF15, AMOTL2, DACH1, TUT7, SFMBT1, ACAP2, SLC16A1, ZFYVE19, RAB11FIP2, FAM91A1, ADGRL2, GEMIN7, RAPH1, SPIRE1, POP1, PFKP, KIAA1671, MTA3, LEO1, EDC4, BICC1, PAK4, HAUS7, UBE2E3, MTDH, CENPC, PHF2, FAM199X, C17orf75, LEMD2, BRAP, STX4, SLC4A2, H1-3, MFAP1, WDR55, ZEB1, SNX17, RBM15, DDX21, SAFB2, SPAG9, HNRNPUL2, HLTF, RBM10, KIAA0930, CKB, INO80E, MMUT, KCNT1, SFSWAP, SIPA1, SLC16A7, LNPK, RABGAP1L, PDHA1, NHERF1, LIMCH1, ANAPC1, G3BP2, TMSB10, SALL2, ITSN2, PPIL4, SNRNP200, MREG, RCHY1, MON1B, ZCCHC2, MCRIP1, NOP14, KPNA4, NCOA7, USP10, IQSEC1, LARP1, PPP6R1, IBTK, TOMM34, EIF4G2, CTNND1, PDCD4, MICALL1, MPRIP, STK3, ELAC2, XRCC1, VDAC1, PPA2, DSP, ZYX, PSMD2, ADAM22, CBX8, FHOD1, RPL30, MYC, SNX29, CBX5, DDB2, SNAPIN, RIOK1, SDAD1, VCPIP1, LMNB2, RBM12, DTL, HSPH1, CRACD, DYNC1LI1, STIP1, RBM19, MPLKIP, NEMF, SAP30BP, DCAF5, IFI16, HDGFL3, F2R, MAP4K4, RFFL, JRKL, RYBP, SHROOM3, MAP7, RIC1, BASP1, GAB1, ZMYM4, KIF13B, PIAS2, REPS1, NFXL1, SYNE1, BRMS1L, NFATC4, SLC20A1, MTFR1, SLC35A5, LTV1, STK11, SSRP1, MSL3, SMARCC2, ARGLU1, PURG, GRK6, HELZ, GIT1, BLTP3A, MARCKS, ARFGAP2, IRS2, PRRC2A, NSD2, TGS1, MFF, SRP72, SUDS3, SCAP, SIN3A, SCAF1, EIF5B, HERC2, RAD54L2, BORCS6, OBI1, EME1, MLLT10, MAPK1, SRPK2, AGGF1, DDX46, SLC35H1, NME1, ZNF446, ATXN2, RAD18, SLC4A7, TMEM94, ERF, STARD10, FKBP15, TASOR, TVP23B, KIF27, XPO4, SLC7A6OS, GEMIN8, TOP2A, U2SURP, SCARF2, WBP11, PDCL, SYNRG, USP20, HUWE1, BMI1, SIRT2, HMGN3, ANKHD1, PRKAB1, RBM8A, BUD13, PRKAR2B, CAMK2G, EAPP, PTPN3, RRP12, CCAR1, GSK3B, WDR62, C6orf132, SUN2, DUS3L, AKAP8, PRKCA, DROSHA, LZTS2, SMC1A, USP34, PLCH1, TCEA1, TJAP1, CEP41, KIF21B, CNOT2, GFI1, TMCC3, FARP1, SAMD4B, GPI, NAP1L1, STIM1, DDX3X, SF3B2, SVIL, JPH2, LRRFIP2, TMEM131, INF2, RACGAP1, RBM39, MAPKAP1, KIRREL1, MTSS2, PARG, MYBBP1A, EFTUD2, CERS2, DSTN, EPN2, MAP4K5, RBL1, NCAPD2, KDM5A, CEP192, UBA52, THRAP3, TLE4, NFIC, TERF1, LIG3, BCR, DCP1B, EML4, TSC2, RALGAPA1, KANK2, SEC31A, DPF2, SLC26A2, ARAF, WASL, OSBPL8, COG2, FLOT1, RBM14, SMG9, PRPF38B, ERRFI1, CHD4, TRAPPC12, DENND1B, AEBP2, SMG7, NOL10, GIPC1, AKT3, CDC42EP1, TACC2, TTC28, KIF11, MID1, FASN, THOC5, GRWD1, ENAH, ADD2, TNIP1, TRIM24, SRSF6, MYH14, ANKS3, HDAC4, PIP4K2B, EIF3D, ARID4B, PCNP, ABCC3, DNTTIP2, PACS1, CUL4A, PIKFYVE, RNF169, ZIC5, SNW1, PTMA, TTBK2, DIDO1, FAM234B, KTN1, LARP4B, SF1, MMRN1, QSOX2, KDM1A, FERMT2, RAI14, ZFC3H1, RPS3, RRM2, LAS1L, IRS1, CACTIN, AHNAK2, SSBP2, PAK1, TTK, SSX2IP, RAB12, EIF4G3, FAM53B, ZKSCAN8, NCAM1, ARHGEF26, RPLP2, BIRC6, NPM1, NFKB1, MYL12A, CFAP97, GATAD2B, HP1BP3, WDR75, NR3C2, RSF1, STK10, EXOSC9, PJA2, ATAD2, ASXL3, RBM23, ASH2L, DMWD, ARHGDIA, MLLT3, STOML2, ATF7, ROCK2, DAB2IP, PPP4R2, PHKB, HNRNPA3, CAVIN1, CDV3, ZFR, LRFN1, CHD2

Column: 12964_2022_Article_1006.pdf-16-Protein
Genes (11): ZMYM4, RFC1, RIC8A, KAT7, TRIP12, FOXK1, ARHGEF2, DTD1, CLASP1, POLA2, CCDC86
